Paper: PMC11951427
Source: Rummagene, which extracts columns of genes from supplementary tables. Genes are given as human symbols even where the study used another organism, and not in the table's order.

Column: fimmu-16-1550694.nxml-Table_2-Gene
Genes (11): SELP, CCL21, PLA2G2A, TPSAB1, CTSG, C4A, HLA-DPA1, ACKR1, HP, GAPDH, SLCO2A1
